Paper: PMC9105832
Source: Rummagene, which extracts columns of genes from supplementary tables. Genes are given as human symbols even where the study used another organism, and not in the table's order.

Column: molecules-27-02790.nxml--No
Caption: temperatures of 30 and 50 °C. The list of performed reactions is presented in **Table 1**  Conditions and catalysts used in the reactions of EC with APTEST1T2T3T4T5T6T7C1C2C3C4C5C6C7C8C9 aC10C11C12
Genes (11): C7, C12orf57, C4A, C9, SLC25A5, C3, C6, C2, CD1A, CD4, C5
